Gene lists read by software from the paper's tables and supplementary files (Rummagene). Names were converted to human gene symbols, whatever the organism studied; row order is not kept.

Genes (70): ATF2, BAX, BCL2, BCL2A1, BCL2L1, BIRC2, BIRC3, BMP2, BMP4, BRCA1, CCL2, CCN4, CCND1, CD5, CDK2, CDKN1A, CDKN1B, CDKN2A, CDKN2B, CEBPB, CSF2, CXCL8, CXCL9, CYP19A1, EGR1, EN1, FASN, FOS, FOXA2, GADD45A, GREB1, GYS1, HK2, HOXA1, ICAM1, IGFBP3, IKBKB, IL1A, IL2, IL4, IL4R, JUN, KLK2, LEF1, LEP, MDM2, MMP10, MYC, NOS2, NRIP1, ODC1, PECAM1, PMEPA1, PPARG, PRKCA, PRKCE, PTCH1, PTGS2, SELE, SELPLG, TANK, TCF7, TERT, TFRC, TNF, TP53, VCAM1, VEGFA, WNT1, WNT2
Column: mv-v16-1169.nxml--Symbol
Caption: serum-dependent culture as a control for limbal stem cells and differentiated corneal epithelial cells (**Table 3**)  Signal transduction pathway gene profile supporting the expansion of serum-free B27 supplemented limbus/corneal culture (serum-dependent culture as control)Mitogenic PathwayEGR1FOSJUNWnt PathwayCCND1LEF1MYCPPARGTCF7VEGFAWISP1Hedgehog PathwayBMP2BMP4EN1FOXA2PTCH1WNT1WNT2TGF-Beta PathwayCDKN1ACDKN1BCDKN2ACDKN2BSurvival PathwayPI3 Kinase/AKT PathwayBCL2Jak/Src PathwayBCL2L1NFkB PathwayBCL2A1BIRC2BIRC3NAIP (BIRC1)TERTP53 PathwayBAXFasGADD45AIGFBP3MDM2TP5313Stress PathwayATF2HSF1 (tcf5)HSPB1 (hsp27)HSPCA (hsp90)TP53IKBKBIL1AIL2IL8LTA (TNF beta)NOS2A (iNOS)PECAM1TANKTNFVCAM1NFAT PathwayCD5FASLG (TNFSF6)CREB PathwayCYP19A1Jak-Stat pathwayCXCL9IL4IL4RMMP10Estrogen PathwayBRCA1GREB1NRIP1Androgen PathwayCDK2KLK2TMEPAICalcium and protein kinase C PathwayCSF2ODC1PRKCAPRKCETFRCPhospholipase C PathwayICAM1NOS2APTGS2Insulin PathwayCEBPBFASNGYS1HK2LEPLDL PathwayCCL2SELESELPLGRetinoic acid PathwayHOXA1RBP1 (CRBP1)

Paper: PMC2901195
